Paper: PMC9381844 (part 1 of 3)
Source: Rummagene, which extracts columns of genes from supplementary tables. Genes are given as human symbols even where the study used another organism, and not in the table's order.

Column: Table_1.xlsx-Supplement_Table_1-Unnamed_1
Caption: component sets, immunogenic death, and EMT gene sets into our analysis, as shown in **Supplementary Table S1**  Click here for additional data file
Genes (47): DDX4, CD8A, ABI3BP, VSIR, COL10A1, FOXF1, NT5E, ALKBH2, GPR146, ACO2, CDH5, ACSL4, AMH, CCL5, CD44, PRF1, CD40, HLA-E, CD2, ACTA2, A2M, ZEB2, HSD3B1, CLDN3, AXL, CXCL10, ANXA1, POLN, FANCA, ATM, AMBRA1, PARP1, FGFR3, B2M, BAK1, IDO1, EXO1, SLC3A2, CCL16, ESRP2, ACAN, BTLA, CUL5, MRE11, LIG4, PPP2R1A, RIPK1

Column: Table_1.xlsx-Supplement_Table_1-Unnamed_2
Caption: component sets, immunogenic death, and EMT gene sets into our analysis, as shown in **Supplementary Table S1**  Click here for additional data file
Genes (46): TPO, RIPK3, NDUFAB1, VSIR, CD58, A2ML1, CD226, CD274, ADIPOQ, MLH1, ATR, NHEJ1, POLQ, NBN, CD24, IFIT1, ASPN, ERCC1, CXCL10, CNOT1, POLB, PPP2R1B, FANCB, SELP, PLAT, AKR1C1, ADA, TP63, BAX, HSD3B2, CLDN7, LAG3, FAP, HLA-A, ACTG2, GATA6, CD19, SOX17, CNRIP1, GOT1, APOL1, ANGPT1, ALKBH3, GZMA, COL11A1, ANXA10

Column: Table_1.xlsx-Supplement_Table_1-Unnamed_3
Caption: component sets, immunogenic death, and EMT gene sets into our analysis, as shown in **Supplementary Table S1**  Click here for additional data file
Genes (49): BCAN, CCND1, HLA-B, AOX1, POLL, SOX9, HLA-C, TGFBR2, AP2A1, ANXA11, MYO5B, TAP1, CXCL9, CLDN4, REV1, CD27, COL11A2, PGD, RAD50, AKR1C2, ADK, MLH3, APEX1, ADAM10, ADRA2A, IFIT2, ANGPTL2, MGMT, LOXL2, ATP5MC1, CD8B, ADAM12, ATRIP, ERCC2, CASP1, CD70, AHR, SOX18, CTLA4, ANGPT2, MLKL, AEBP1, ARNT, CD160, LGALS9, FANCC, PROM1, GOT2, WNT7B

Column: Table_1.xlsx-Supplement_Table_1-Unnamed_4
Caption: component sets, immunogenic death, and EMT gene sets into our analysis, as shown in **Supplementary Table S1**  Click here for additional data file
Genes (43): AGXT2, LGMN, ZBP1, ACAD8, PGLS, GZMA, PDCD1LG2, CASP3, REV3L, ROR2, BGN, CDH1, CD28, ANGPT4, HLA-C, TP53BP1, CXCL10, ATP5MC2, COL12A1, ARSA, AP2A2, TWIST1, CHEK1, MSH2, AKR1B10, L1CAM, ADAM11, CD244, CXCL2, ANXA13, AKR1C3, ICOSLG, ERCC4, APEX2, CDS1, PRKAA2, POLM, AGRN, SYT11, IFIT3, TNFRSF9, FANCD2, ADAM19

Column: Table_1.xlsx-Supplement_Table_1-Unnamed_5
Caption: component sets, immunogenic death, and EMT gene sets into our analysis, as shown in **Supplementary Table S1**  Click here for additional data file
Genes (44): AP2B1, TAGLN, GZMB, ADAM12, NECTIN3, AKR1C1, CHEK2, SLAMF1, CCL14, CXCL13, CDH1, CD40LG, ANXA2, FEN1, PRKAB2, ATP5MC3, COL13A1, ANGPTL1, ALOX15, CHAD, XRCC2, MSH3, AMBN, CASP4, CNN1, ARSB, ACADSB, TAP1, PRKDC, ZEB1, PLAUR, HLA-DQB1, ERCC5, VIM, NAP1L3, AAAS, IRF7, CD274, PDGFRA, CASP8, ICOS, AMPD1, FANCI, SHPRH

Column: Table_1.xlsx-Supplement_Table_1-Unnamed_6
Caption: component sets, immunogenic death, and EMT gene sets into our analysis, as shown in **Supplementary Table S1**  Click here for additional data file
Genes (42): ICOS, XRCC3, ATP5F1A, TAP2, TWIST2, AMPD2, EGFR, CHADL, PRKAG2, CASP5, ANGPTL2, AKR1C3, TGFBR3, ADAM15, AMELX, CXCL9, HLA-DQB2, IFNG, COL4A1, MSH6, ZEB2, CTLA4, NDUFAB1, IRF6, ATF4, ANXA3, TWIST1, TNFSF14, AP2M1, TDG, AIM2, ALOX5, ERCC6, GOT1, SPOCK1, COL14A1, FANCL, ISG20, CD80, TICAM1, XRCC4, MDC1

Column: Table_1.xlsx-Supplement_Table_1-Unnamed_7
Caption: component sets, immunogenic death, and EMT gene sets into our analysis, as shown in **Supplementary Table S1**  Click here for additional data file
Genes (39): ATF6, ATP5F1B, ASPA, TNFSF15, ANGPTL3, SOX2, DCN, SLAMF1, RNMT, ADAM17, COL15A1, AKR1C4, CHMP2A, ZEB1, SPINT1, ALOX12, ANXA4, CCN2, PRF1, HLA-DQA2, PDCD1LG2, GOT2, WNT5A, TDP1, CDH2, MX1, AMPD3, MMP7, XRCC5, ACLY, BARD1, AMELY, FANCM, HAVCR2, A2M, GNLY, IL11RA, PMS1, POLE

Column: Table_1.xlsx-Supplement_Table_1-Unnamed_8
Caption: component sets, immunogenic death, and EMT gene sets into our analysis, as shown in **Supplementary Table S1**  Click here for additional data file
Genes (39): SULF1, POLE3, EPYC, TOPBP1, HLA-DQA1, XRCC6, TIGIT, TNFRSF18, ATG10, GZMB, ANGPTL4, CHMP2B, BLM, ZEB2, CCL11, UBE2T, MX2, AGXT2, ERBB3, LAG3, TBX21, AP2S1, COL16A1, ICAM1, APRT, ATP5F1D, ATP5MC3, POU5F1, BGLAP, UNG, TNFSF18, CHRM3, ADAM18, PMS2, ANXA5, APOA1, TBK1, AKR1A1, CTPS1

Column: Table_1.xlsx-Supplement_Table_1-Unnamed_9
Caption: component sets, immunogenic death, and EMT gene sets into our analysis, as shown in **Supplementary Table S1**  Click here for additional data file
Genes (31): ESM1, CHMP3, ATP5F1E, CARS1, TNFSF4, APOA2, COL17A1, PRKAA2, ANGPTL5, IL4I1, UPB1, SLC25A4, ITGA11, ADAM19, CD70, CGN, XPA, ATG12, TREX1, BRCA1, MX2, HLA-A, AKR1B1, RSAD2, BMPER, GPT, ANXA6, IFNG, POU3F2, LAIR1, TNFRSF25

Column: Table_1.xlsx-Supplement_Table_1-Unnamed_10
Caption: component sets, immunogenic death, and EMT gene sets into our analysis, as shown in **Supplementary Table S1**  Click here for additional data file
Genes (31): CBS, TIGIT, IL12A, ATP5PB, TNFSF9, ANGPTL6, TNFSF8, INHBA, ALDOA, APOA4, PRKAB2, ATG16L1, COL18A1, FSTL3, TNFRSF4, IL33, CXCL9, CAT, BRCA2, OLIG2, CHMP4A, ANXA7, BSPH1, CLDN4, FMOD, SLC25A5, HLA-DMA, TNFSF10, ADAM2, XPC, ARG2

Column: Table_1.xlsx-Supplement_Table_1-Unnamed_11
Caption: component sets, immunogenic death, and EMT gene sets into our analysis, as shown in **Supplementary Table S1**  Click here for additional data file
Genes (28): HAPLN1, TNFSF9, ADAM20, SLC25A6, ATP5F1C, CXCL12, TNFRSF8, ID1, CDA, ANXA1, PRSS8, ATG16L2, ALDOB, FAP, HSPB1, BRIP1, APOB, HLA-DOB, IL12B, CHMP4B, CD44, ANXA8, ANGPTL7, COL19A1, PRKAG2, CDCP2, ARG1, ICOSLG

Column: Table_1.xlsx-Supplement_Table_1-Unnamed_12
Caption: component sets, immunogenic death, and EMT gene sets into our analysis, as shown in **Supplementary Table S1**  Click here for additional data file
Genes (27): AREG, ATP5ME, VCAN, ASL, NES, ALDOC, DCK, IGFBP3, ADIPOQ, ANXA8L1, ADAM21, COL1A1, CXCL10, ATG2A, CILP, HAPLN2, ABCB11, TLR2, CHAC1, EME1, HLA-DRB1, KIR3DL1, APOC2, IRF1, CHMP4C, TNFRSF9, AP1G1

Column: Table_1.xlsx-Supplement_Table_1-Unnamed_13
Caption: component sets, immunogenic death, and EMT gene sets into our analysis, as shown in **Supplementary Table S1**  Click here for additional data file
Genes (27): ARTN, AMY2B, CISD1, ARL2, PXDC1, PLA2G2D, BMPER, ASNS, CHMP6, ATG2B, PRF1, ABCA1, ATP5MF, HFE, POSTN, ANXA9, OCLN, APOC3, TNFSF14, COL1A2, HAPLN3, ADAM22, DCTD, GEN1, CD86, CYLD, CILP2

Column: Table_1.xlsx-Supplement_Table_1-Unnamed_14
Caption: component sets, immunogenic death, and EMT gene sets into our analysis, as shown in **Supplementary Table S1**  Click here for additional data file
Genes (25): ADAM23, HAPLN4, STAT1, AMY2A, ATG3, ASS1, COL20A1, APOE, CACNA1A, MUS81, ATP5MG, MARVELD2, ITGA2, DGUOK, COL5A2, CS, PDCD1, SEMA7A, C1QA, CHMP7, HLA-B, COCH, BDNF, BMP8A, ABCG5

Column: Table_1.xlsx-Supplement_Table_1-Unnamed_15
Caption: component sets, immunogenic death, and EMT gene sets into our analysis, as shown in **Supplementary Table S1**  Click here for additional data file
Genes (25): TBX21, ATG4A, HLA-DRB5, ATP5PO, PALB2, SAT1, COL21A1, CYCS, ABCG8, ADAM28, APOM, DPYD, MAP7, HSPG2, BMP10, SH3PXD2A, CACNA1E, C1QB, AMY1A, COL1A1, COLQ, DPP4, LAIR1, CXCL11, MX1

Column: Table_1.xlsx-Supplement_Table_1-Unnamed_16
Caption: component sets, immunogenic death, and EMT gene sets into our analysis, as shown in **Supplementary Table S1**  Click here for additional data file
Genes (24): ATG4B, HOOK1, TAT, DPYS, TNFRSF8, HMOX1, C1QC, TAGLN, FANCD2, BMP15, ATP5PD, IMPG1, RAD51, NAGLU, COMP, IL21R, CACNB2, ADAM29, ELANE, HLCS, DBI, THBS2, HLA-DOA, COL22A1

Column: Table_1.xlsx-Supplement_Table_1-Unnamed_17
Caption: component sets, immunogenic death, and EMT gene sets into our analysis, as shown in **Supplementary Table S1**  Click here for additional data file
Genes (24): TGFBI, TNFSF15, BMP2, CRELD1, ATP5PF, CD276, IMPG2, CACNB3, ACADL, GSDMD, ENTPD1, LOXL2, BST1, GCLC, ARSB, MARVELD3, C1QL1, COL23A1, RAD52, IL17B, HLA-DPB1, ATG4C, BCAT2, ADAM30

Column: Table_1.xlsx-Supplement_Table_1-Unnamed_18
Caption: component sets, immunogenic death, and EMT gene sets into our analysis, as shown in **Supplementary Table S1**  Click here for additional data file
Genes (23): RBBP8, BMP3, B3GAT1, FN1, GSDME, ENTPD2, TNS1, HLA-DRA, BCAT1, COL24A1, ACACB, BTD, DMAC2L, TNFRSF9, ATG4D, ACADM, TIRAP, C1QL2, CRELD2, KERA, TNFRSF14, ADAM32, GCLM

Column: Table_1.xlsx-Supplement_Table_1-Unnamed_19
Caption: component sets, immunogenic death, and EMT gene sets into our analysis, as shown in **Supplementary Table S1**  Click here for additional data file
Genes (22): COL25A1, GLS2, IL33, TPM1, CRIM1, IDO2, C1QL3, ENTPD3, ATG5, MTHFD1, BMP4, BSG, GZMB, ILF2, LUM, ADCY1, B3GAT2, BCKDK, ACADS, PCOLCE, ADAM33, ESRP1

Column: Table_1.xlsx-Supplement_Table_1-Unnamed_20
Caption: component sets, immunogenic death, and EMT gene sets into our analysis, as shown in **Supplementary Table S1**  Click here for additional data file
Genes (22): PTGES, GALNT3, BHMT, GPX4, NCAN, HMGB1, ENTPD4, ADAM7, ATG7, SLX1A, SDHC, OLFML2B, COL26A1, CX3CR1, CRISPLD1, ACADVL, BMP5, C1QL4, B3GAT3, CD276, CD38, ADCY2

Column: Table_1.xlsx-Supplement_Table_1-Unnamed_21
Caption: component sets, immunogenic death, and EMT gene sets into our analysis, as shown in **Supplementary Table S1**  Click here for additional data file
Genes (22): CD40, GPC6, ATG9A, C1QTNF1, ADCY3, ADAM8, CCR8, CTNND1, GSS, BBOX1, TNFRSF12A, IL18, COL27A1, TOP3A, ENTPD5, CTRC, HLA-F, NYX, ACHE, NDUFAF1, BMP6, CRISPLD2

Column: Table_1.xlsx-Supplement_Table_1-Unnamed_22
Caption: component sets, immunogenic death, and EMT gene sets into our analysis, as shown in **Supplementary Table S1**  Click here for additional data file
Genes (22): ATP8B1, ACLY, B3GNT2, HMGCR, OGN, ADAM9, ACACB, TNFSF12, ATG9B, HTRA1, BMP7, TNFRSF4, ADCY4, ENTPD6, C1QTNF2, HLA-G, CS, CCN2, SCARB1, CBS, COL28A1, IL1A

Column: Table_1.xlsx-Supplement_Table_1-Unnamed_23
Caption: component sets, immunogenic death, and EMT gene sets into our analysis, as shown in **Supplementary Table S1**  Click here for additional data file
Genes (22): COX7A2L, CNDP2, B3GNT3, TNFSF14, ADCY5, COL2A1, ATIC, CLPS, C1QTNF3, IL1B, OMD, GLRX, HSPB1, ADAMDEC1, HLA-DMB, CMTM3, CTHRC1, CSF3, F11R, BMP8A, CD14, SCD

Column: Table_1.xlsx-Supplement_Table_1-Unnamed_24
Caption: component sets, immunogenic death, and EMT gene sets into our analysis, as shown in **Supplementary Table S1**  Click here for additional data file
Genes (22): B4GALT1, HLA-DPA1, CRYAB, LRRC15, ADGRG1, ADCY6, CTH, HHLA2, IRF1, COX5A, BMP8B, CYP24A1, NDUFAB1, CCN1, TNFSF4, COL3A1, OPTC, GMPR, BLNK, C1QTNF4, ADAMTS1, BAG1

Column: Table_1.xlsx-Supplement_Table_1-Unnamed_25
Caption: component sets, immunogenic death, and EMT gene sets into our analysis, as shown in **Supplementary Table S1**  Click here for additional data file
Genes (20): COX5B, INTS6L, ADCY7, GMPR2, BAG3, CPS1, BRINP2, IFIT3, IRF2, AGPS, COL4A1, BMP3, CYP27B1, C1QTNF5, ADAMTS12, PODN, CD244, LPCAT3, ADAMTS10, B4GALT2

Column: Table_1.xlsx-Supplement_Table_1-Unnamed_26
Caption: component sets, immunogenic death, and EMT gene sets into our analysis, as shown in **Supplementary Table S1**  Click here for additional data file
Genes (20): COL4A2, BRINP3, CD274, PODNL1, RETNLB, BAK1, MT1G, PLIN2, CX3CL1, GPX1, C1QTNF6, CRYM, TP53, ADCY8, CYP8B1, ADAMTS12, DMBT1, B4GALT3, COX6A1, ADAM12

Column: Table_1.xlsx-Supplement_Table_1-Unnamed_27
Caption: component sets, immunogenic death, and EMT gene sets into our analysis, as shown in **Supplementary Table S1**  Click here for additional data file
Genes (20): CTRB1, TP63, IFIT2, PRELP, C1QTNF7, DMP1, CSAD, B4GALT4, COX6B1, ADAMTS13, FDXR, BMP5, COL4A3, BAX, GMPS, BTC, COL10A1, ADCY9, HAVCR2, NCOA4

Column: Table_1.xlsx-Supplement_Table_1-Unnamed_28
Caption: component sets, immunogenic death, and EMT gene sets into our analysis, as shown in **Supplementary Table S1**  Click here for additional data file
Genes (20): C1QTNF8, PFKFB1, CDO1, PTGS2, B4GALT5, DACT1, BCL2, C1QTNF9B, CYB5A, ISG15, GDA, CXCR2, PRG2, DPT, AIM2, CD27, COX6C, FDX1, COL4A4, ADAMTS14

Column: Table_1.xlsx-Supplement_Table_1-Unnamed_29
Caption: component sets, immunogenic death, and EMT gene sets into our analysis, as shown in **Supplementary Table S1**  Click here for additional data file
Genes (20): RPL8, HIBADH, GLA, BCL2L1, C1QTNF9, DSPP, OAS2, COX7B, TNFRSF10D, FASN, CBLN1, COL4A5, CASP6, ADAMTS15, HPRT1, SLC25A19, COL6A1, PRG3, BTLA, B4GALT6

Column: Table_1.xlsx-Supplement_Table_1-Unnamed_30
Caption: component sets, immunogenic death, and EMT gene sets into our analysis, as shown in **Supplementary Table S1**  Click here for additional data file
Genes (20): CASP8, REL, DHFR, BMP2, SAT1, GNA11, LGALS9, ECM1, IMPDH1, NID2, CD209, COL4A6, ADAMTS16, BECN1, PRG4, AHR, COX7C, CBLN2, ALDH7A1, B4GALT7

Column: Table_1.xlsx-Supplement_Table_1-Unnamed_31
Caption: component sets, immunogenic death, and EMT gene sets into our analysis, as shown in **Supplementary Table S1**  Click here for additional data file
Genes (20): CBLN3, AMD1, GLB1, ECM2, GNA14, SPOCK1, BID, CLC, COX8A, TMIGD2, CXCL14, OAS3, ANTXR1, FASN, CASP9, SLC7A11, ADAMTS17, COL5A1, IMPDH2, AKR1C1

Column: Table_1.xlsx-Supplement_Table_1-Unnamed_32
Caption: component sets, immunogenic death, and EMT gene sets into our analysis, as shown in **Supplementary Table S1**  Click here for additional data file
Genes (20): GPX4, ADAMTS18, AKR1C2, CD28, AK1, CBLN4, GNA15, CD44, SPOCK2, COL5A2, EDIL3, CLEC10A, BIRC5, COX11, HDC, SLC19A1, GUSB, FDFT1, SPARC, CCL28

Column: Table_1.xlsx-Supplement_Table_1-Unnamed_33
Caption: component sets, immunogenic death, and EMT gene sets into our analysis, as shown in **Supplementary Table S1**  Click here for additional data file
Genes (20): CD48, PPARG, BIRC6, AK2, COL5A3, CLEC11A, CALM1, ODC1, COX4I1, ADAMTS2, TFRC, GSDMA, GNAS, SPOCK3, AKR1C3, CCBE1, EFEMP1, ADAMTS19, CXCL3, FOLR2

Column: Table_1.xlsx-Supplement_Table_1-Unnamed_34
Caption: component sets, immunogenic death, and EMT gene sets into our analysis, as shown in **Supplementary Table S1**  Click here for additional data file
Genes (20): CYC1, BNIP1, ALDH1L1, TP53, CD44, DDC, SRGN, BMP6, CCL1, BST2, EFEMP2, GNB1, COL6A1, TNFRSF25, COL5A1, ADAMTS2, AK5, AKR1C4, CLEC12A, GSDMB

Column: Table_1.xlsx-Supplement_Table_1-Unnamed_35
Caption: component sets, immunogenic death, and EMT gene sets into our analysis, as shown in **Supplementary Table S1**  Click here for additional data file
Genes (20): EMC2, CYCS, CLEC12B, ALDH9A1, ADAMTS20, AKR1D1, OAS1, BNIP3, GSDMC, VCAN, CD40LG, CMPK1, GNB2, MTHFS, SLC25A12, CCL11, CCL21, COL5A2, COL6A2, EGFLAM

Column: Table_1.xlsx-Supplement_Table_1-Unnamed_36
Caption: component sets, immunogenic death, and EMT gene sets into our analysis, as shown in **Supplementary Table S1**  Click here for additional data file
Genes (19): ADAMTS3, BNIP3L, NOX1, SDHA, ADORA2A, SLC25A13, CXCL9, ELN, COL6A3, GUK1, AIFM2, ALB, IL6, GLUD1, CCL13, COL3A1, GNB3, SLC25A16, CLEC14A

Column: Table_1.xlsx-Supplement_Table_1-Unnamed_37
Caption: component sets, immunogenic death, and EMT gene sets into our analysis, as shown in **Supplementary Table S1**  Click here for additional data file
Genes (19): GLUD2, GNB4, COL6A3, COL6A5, TK2, ELSPBP1, ATG101, CCL14, CCL23, CLEC17A, ADAMTS4, NLRC4, PHKG2, SDHB, VTCN1, GPHN, CRYL1, AKR1B1, PLA2G2A

Column: Table_1.xlsx-Supplement_Table_1-Unnamed_38
Caption: component sets, immunogenic death, and EMT gene sets into our analysis, as shown in **Supplementary Table S1**  Click here for additional data file
Genes (18): NLRP1, CD160, FBN1, IFIT1, CLEC18A, HSBP1, EMID1, QDPR, GNGT1, ADAMTS5, SHMT1, CCL15, DERA, ABCD1, SDHD, COL6A6, DTYMK, IL6

Column: Table_1.xlsx-Supplement_Table_1-Unnamed_39
Caption: component sets, immunogenic death, and EMT gene sets into our analysis, as shown in **Supplementary Table S1**  Click here for additional data file
Genes (19): ALDH1A1, ACO1, CLEC18B, CD44, SLC25A10, AMACR, DLD, EMILIN1, ADAMTS6, IFITM3, CALCOCO2, GNG3, TNFRSF18, NLRP2, SHMT2, COL7A1, NME1, COL8A1, CCL16

Column: Table_1.xlsx-Supplement_Table_1-Unnamed_40
Caption: component sets, immunogenic death, and EMT gene sets into our analysis, as shown in **Supplementary Table S1**  Click here for additional data file
Genes (19): CLEC18C, ADAMTS7, GNG4, FTH1, COL8A1, GPC1, SORD, CCL17, CAMKK2, PDGFRB, NLRP3, DLD, IL1RN, AGT, NME2, ETFA, EMILIN2, TNFSF18, IL17RD

Column: Table_1.xlsx-Supplement_Table_1-Unnamed_41
Caption: component sets, immunogenic death, and EMT gene sets into our analysis, as shown in **Supplementary Table S1**  Click here for additional data file
Genes (18): NME4, IL17D, SLC25A10, GNG5, COL8A2, CLEC19A, STEAP3, CANX, DBH, GPC3, TNFRSF18, COL6A2, CCL18, NLRP6, ANGPTL3, ADAMTS8, EMILIN3, ETFB

Column: Table_1.xlsx-Supplement_Table_1-Unnamed_42
Caption: component sets, immunogenic death, and EMT gene sets into our analysis, as shown in **Supplementary Table S1**  Click here for additional data file
Genes (17): IL27, NFS1, CCL19, NLRP7, ADAMTS9, GPC4, BTNL2, NUDT5, FH, SLC26A2, COL9A1, CLEC1A, CAPN1, ANGPTL4, MMP2, EYS, GNG7

Column: Table_1.xlsx-Supplement_Table_1-Unnamed_43
Caption: component sets, immunogenic death, and EMT gene sets into our analysis, as shown in **Supplementary Table S1**  Click here for additional data file
Genes (18): NOD1, APOA1, CCL7, VSIR, CLEC1B, ENO1, COL9A2, ADAMTSL1, PNP, ACSL3, GPC5, CAPN10, FAH, CCL2, FSTL1, GNG8, IDH3A, FBLN1

Column: Table_1.xlsx-Supplement_Table_1-Unnamed_44
Caption: component sets, immunogenic death, and EMT gene sets into our analysis, as shown in **Supplementary Table S1**  Click here for additional data file
Genes (18): GPC6, IL1R1, PPAT, FBLN2, APOA2, CLEC2A, ACACA, ENO3, CCL20, COL9A3, PMP22, ADAMTSL2, GNG10, CAPN2, IDH3B, CD200R1, NOD2, IL4I1

Column: Table_1.xlsx-Supplement_Table_1-Unnamed_45
Caption: component sets, immunogenic death, and EMT gene sets into our analysis, as shown in **Supplementary Table S1**  Click here for additional data file
Genes (17): GSTO1, ENO2, FBLN5, TNFSF4, CLEC2B, CXCR4, APOA4, IDH3G, PJVK, CCL21, MSRB3, CAPNS1, GART, FOLH1, ADAMTSL3, PEBP1, GNG11

Column: Table_1.xlsx-Supplement_Table_1-Unnamed_46
Caption: component sets, immunogenic death, and EMT gene sets into our analysis, as shown in **Supplementary Table S1**  Click here for additional data file
Genes (16): CLEC2D, CASP1, CCL22, CALD1, SLC2A1, GNG12, PFAS, EXT1, FBLN7, ADAMTSL4, ZEB1, CD200, PLCG1, FTCD, IDH2, APOB

Column: Table_1.xlsx-Supplement_Table_1-Unnamed_47
Caption: component sets, immunogenic death, and EMT gene sets into our analysis, as shown in **Supplementary Table S1**  Click here for additional data file
Genes (17): CCL23, PAICS, PRKACA, TGFB1I1, EXT2, AXL, SQLE, GNG13, GAMT, NRP1, ADAMTSL5, LDHA, CLEC2L, CASP3, SLC2A3, FBN1, APOC1

Column: Table_1.xlsx-Supplement_Table_1-Unnamed_48
Caption: component sets, immunogenic death, and EMT gene sets into our analysis, as shown in **Supplementary Table S1**  Click here for additional data file
Genes (15): FADS2, AEBP1, AGT, CCL24, APOC2, CLEC3A, LDHB, CASP4, IFNGR1, FBP1, FBN2, PYCARD, ADSL, GNGT2, GATM

Column: Table_1.xlsx-Supplement_Table_1-Unnamed_49
Caption: component sets, immunogenic death, and EMT gene sets into our analysis, as shown in **Supplementary Table S1**  Click here for additional data file
Genes (16): GYPC, FBN3, SCAF11, GCDH, LDHC, LDLR, GNAI1, CCL25, AMBP, IL9R, CLEC3B, CASP8, NFE2L2, FBP2, APOC3, ATIC

Column: Table_1.xlsx-Supplement_Table_1-Unnamed_50
Caption: component sets, immunogenic death, and EMT gene sets into our analysis, as shown in **Supplementary Table S1**  Click here for additional data file
Genes (16): APOC4, PFKFB1, FGA, GCSH, BNC2, CLEC4A, LGMN, KEAP1, ASTL, CCL2, LDHAL6B, TIRAP, CCL26, ADSS2, IL1RAPL1, GNAI2

Column: Table_1.xlsx-Supplement_Table_1-Unnamed_51
Caption: component sets, immunogenic death, and EMT gene sets into our analysis, as shown in **Supplementary Table S1**  Click here for additional data file
Genes (16): GNAQ, CCL27, CAD, TNF, NQO1, FGB, IL11, GLO1, CLEC4C, BMP1, GLDC, CCR2, LPL, VIM, PFKFB2, APOE

Column: Table_1.xlsx-Supplement_Table_1-Unnamed_52
Caption: component sets, immunogenic death, and EMT gene sets into our analysis, as shown in **Supplementary Table S1**  Click here for additional data file
Genes (16): C17orf58, CSF1, CD46, FGG, PNLIP, EMP3, AMT, GCGR, LRPPRC, CLEC4D, GZMA, PFKFB3, NOX1, APOF, CCL28, UMPS

Column: Table_1.xlsx-Supplement_Table_1-Unnamed_53
Caption: component sets, immunogenic death, and EMT gene sets into our analysis, as shown in **Supplementary Table S1**  Click here for additional data file
Genes (14): CDKN1A, CD109, DHODH, ABCC1, IL20RA, CLEC4E, CCL3, ACER3, PFKFB4, LRP1, FGL1, CGA, MDH2, GCG

Column: Table_1.xlsx-Supplement_Table_1-Unnamed_54
Caption: component sets, immunogenic death, and EMT gene sets into our analysis, as shown in **Supplementary Table S1**  Click here for additional data file
Genes (14): SLC16A1, RRM1, FGF21, LPA, FFAR1, CDKN1B, LRP2, FGL2, CCL3L3, CLEC4F, CELA1, SLC1A5, GNMT, IL25

Column: Table_1.xlsx-Supplement_Table_1-Unnamed_55
Caption: component sets, immunogenic death, and EMT gene sets into our analysis, as shown in **Supplementary Table S1**  Click here for additional data file
Genes (14): SLC2A1, CCL4, CELA2A, CDKN2A, MCCC1, FMOD, FN1, ARF1, GOT1, TNFRSF4, GLUL, SLC16A8, CLEC4G, RRM2

Column: Table_1.xlsx-Supplement_Table_1-Unnamed_56
Caption: component sets, immunogenic death, and EMT gene sets into our analysis, as shown in **Supplementary Table S1**  Click here for additional data file
Genes (14): ARF3, CCL4L1, IL18, SLC16A3, MCCC2, SLC2A2, FNDC1, GLS, CELA2B, CLEC4M, TXN, G6PD, GAPDH, CFLAR

Column: Table_1.xlsx-Supplement_Table_1-Unnamed_57
Caption: component sets, immunogenic death, and EMT gene sets into our analysis, as shown in **Supplementary Table S1**  Click here for additional data file
Genes (14): NDUFA7, INS, ARNT2, FNDC7, CCL4L2, MTR, TXNRD1, GLS2, CELA3A, PGD, CLEC5A, CHMP2B, GAPDHS, ILF3

Column: Table_1.xlsx-Supplement_Table_1-Unnamed_58
Caption: component sets, immunogenic death, and EMT gene sets into our analysis, as shown in **Supplementary Table S1**  Click here for additional data file
Genes (14): CCL5, G6PD, ITPR3, ARNT, CELA3B, SLC25A32, IREB2, TYMP, CCL20, FNDC8, CLEC6A, NDUFC2, SHMT1, CHMP4B

Column: Table_1.xlsx-Supplement_Table_1-Unnamed_59
Caption: component sets, immunogenic death, and EMT gene sets into our analysis, as shown in **Supplementary Table S1**  Click here for additional data file
Genes (14): MOCS3, CLN3, CPAMD8, ARSA, FRAS1, CCL7, KCNJ11, HMOX1, TYMS, NDUFA12, GPI, GCLM, TNFRSF12A, CLEC7A

Column: Table_1.xlsx-Supplement_Table_1-Unnamed_60
Caption: component sets, immunogenic death, and EMT gene sets into our analysis, as shown in **Supplementary Table S1**  Click here for additional data file
Genes (14): UCK1, CPN2, GAS6, CLEC9A, NDUFB3, GCLC, ACSF2, PRKAR1A, ARSB, IL6ST, CCL8, CTSB, G6PC1, ABCC1

Column: Table_1.xlsx-Supplement_Table_1-Unnamed_61
Caption: component sets, immunogenic death, and EMT gene sets into our analysis, as shown in **Supplementary Table S1**  Click here for additional data file
Genes (13): ARSD, GLDN, MOCS2, CST1, NDUFA6, CFC1, UCK2, GALNS, COLEC10, HAO1, CTSD, PRKAR1B, CXCL13

Column: Table_1.xlsx-Supplement_Table_1-Unnamed_62
Caption: component sets, immunogenic death, and EMT gene sets into our analysis, as shown in **Supplementary Table S1**  Click here for additional data file
Genes (13): NDUFB4, CFC1B, ARSL, CTSL, MTHFD2, UPP1, COLEC11, HSD17B10, PRKAR2A, CST11, GALK1, HMCN1, IL12B

Column: Table_1.xlsx-Supplement_Table_1-Unnamed_63
Caption: component sets, immunogenic death, and EMT gene sets into our analysis, as shown in **Supplementary Table S1**  Click here for additional data file
Genes (13): CHRD, XDH, HMCN2, GALT, HGD, NDUFA13, CST2, CX3CL1, MTHFR, COLEC12, TNFRSF8, ARSF, PRKAR2B

Column: Table_1.xlsx-Supplement_Table_1-Unnamed_64
Caption: component sets, immunogenic death, and EMT gene sets into our analysis, as shown in **Supplementary Table S1**  Click here for additional data file
Genes (13): TK1, CSPG4, PRKACA, HNMT, IL6R, CST3, IBSP, CXCR4, GALE, CHRDL1, NDUFB6, ASAH1, MTRR

Column: Table_1.xlsx-Supplement_Table_1-Unnamed_65
Caption: component sets, immunogenic death, and EMT gene sets into our analysis, as shown in **Supplementary Table S1**  Click here for additional data file
Genes (13): ITPA, NDUFB7, HPD, BMPR2, MMUT, CHRDL2, DAPK1, CST4, CSPG5, IGFALS, PRKACB, SMPD1, GCKR

Column: Table_1.xlsx-Supplement_Table_1-Unnamed_66
Caption: component sets, immunogenic death, and EMT gene sets into our analysis, as shown in **Supplementary Table S1**  Click here for additional data file
Genes (13): CLCF1, CST5, HAL, IFNE, DAPK2, QPRT, ACOT7, AK7, AGL, IGFBP1, PRKACG, NDUFB9, ELFN1

Column: Table_1.xlsx-Supplement_Table_1-Unnamed_67
Caption: component sets, immunogenic death, and EMT gene sets into our analysis, as shown in **Supplementary Table S1**  Click here for additional data file
Genes (13): GNS, DDIT3, CNTF, NDUFA2, PRKCA, ELFN2, NT5C, COASY, IL1RAPL2, CST6, UROC1, CEL, IGFBP2

Column: Table_1.xlsx-Supplement_Table_1-Unnamed_68
Caption: component sets, immunogenic death, and EMT gene sets into our analysis, as shown in **Supplementary Table S1**  Click here for additional data file
Genes (13): IGFBP3, EMCN, IL3RA, NDUFA3, IDO1, CYB5R3, BDH1, PKLR, DIRAS3, GLCE, CRHBP, CST7, NT5M

Column: Table_1.xlsx-Supplement_Table_1-Unnamed_69
Caption: component sets, immunogenic death, and EMT gene sets into our analysis, as shown in **Supplementary Table S1**  Click here for additional data file
Genes (13): IGFBP4, DLC1, INMT, NDUFB8, GBE1, CRLF1, BMP4, CST8, MARCKS, NNMT, ADSS1, GLB1, FCN1

Column: Table_1.xlsx-Supplement_Table_1-Unnamed_70
Caption: component sets, immunogenic death, and EMT gene sets into our analysis, as shown in **Supplementary Table S1**  Click here for additional data file
Genes (13): FCN2, IGFBP5, UPP2, DIO3, MLX, CRLF3, ENPP1, CST9, DNAJB1, NDUFB10, BHMT, CCL24, GYG1

Column: Table_1.xlsx-Supplement_Table_1-Unnamed_71
Caption: component sets, immunogenic death, and EMT gene sets into our analysis, as shown in **Supplementary Table S1**  Click here for additional data file
Genes (13): NDUFB2, CST9L, CRNN, ENPP2, BMX, FCN3, GNPDA1, NT5C1A, PPP2CA, TNFSF13B, IGFBP6, IVD, DNAJB9

Column: Table_1.xlsx-Supplement_Table_1-Unnamed_72
Caption: component sets, immunogenic death, and EMT gene sets into our analysis, as shown in **Supplementary Table S1**  Click here for additional data file
Genes (13): GCAT, ENPP3, GPC1, PPP2CB, DRAM1, NT5C1B, CSF1, CCR4, FREM1, CSTA, IGFBP7, NDUFC1, CYP11A1

Column: Table_1.xlsx-Supplement_Table_1-Unnamed_73
Caption: component sets, immunogenic death, and EMT gene sets into our analysis, as shown in **Supplementary Table S1**  Click here for additional data file
Genes (13): CSTB, CYP39A1, FREM2, IL2RA, NDUFA1, IGFBPL1, GPC3, NAMPT, DUT, EDEM1, CSF2, CKB, PLCB1
